Source: Rummagene, which extracts columns of genes from supplementary tables. Genes are given as human symbols even where the study used another organism, and not in the table's order.

Genes (19): ATP8B1, CKAP4, GABRA3, H1-1, IL13RA2, KRT7, LAMA4, MACC1, MISP, MMP14, NFKBIZ, SCNN1A, SLC16A4, SLC27A2, SLC6A8, SPINT2, SRPX, TM4SF18, TNFRSF10D
Column: v1.xml-Table_1-Atorva-MGM

Genes (9): ANPEP, GABRA3, GFPT2, IL13RA2, PTGFRN, RGS4, SLC6A8, TM4SF18, TNFRSF10D
Column: v1.xml-Table_1-Combined-MGM

Genes (17): ATP8B1, CD70, CKAP4, CTSK, GABRA3, IFITM2, KRT7, LAMA4, MACC1, MISP, MMP14, NFKBIZ, SCNN1A, SLC16A4, SLC27A2, SPINT2, TM4SF18
Column: v1.xml-Table_1-Atorva-TReCS

Paper: PMC5827944
